Paper: PMC7060078
Gene lists read by software from the paper's tables and supplementary files (Rummagene). Names were converted to human gene symbols, whatever the organism studied; row order is not kept.

Column: EMS85545.nxml--Control_no
Caption: with allergies other than to fish were used as controls in ELISA and BAT (**Table E1**)  Demographic and clinical characteristics of control subjectsC1C2C3C4C5C6C7
Genes (6): C2, C3, C4A, C5, C6, C7
